Paper: PMC13618058
Source: Rummagene, which extracts columns of genes from supplementary tables. Genes are given as human symbols even where the study used another organism, and not in the table's order.

Column: Table_1.docx-0-Primer
Genes (15): CSF3, CXCL1, CXCL2, CXCL3, CXCL5, GAPDH, IL17A, IL17B, IL17C, IL17D, IL17F, IL17RA, MMP3, S100A8, S100A9

Column: Table_1.docx-1-DEGs
Genes (8): CSF3, CXCL1, CXCL2, CXCL3, CXCL5, MMP3, S100A8, S100A9
